Paper: PMC7117911 (part 1 of 2)
Source: Rummagene, which extracts columns of genes from supplementary tables. Genes are given as human symbols even where the study used another organism, and not in the table's order.

Column: elife-52613-fig7-data1.xlsx-F7SD1-A_HPA_results_699_gut-ensg_id
Caption: transcripts that are enriched in human GI tissues (Figure 7A–E, Supplementary file 4, and **Figure 7—source data 1**)  Planarian transcripts with reciprocal best hit (RBH) homologs enriched in human tissues.(F7SD1-A) Human tissue enrichment for 699 human RBH homologs of planarian transcripts enriched in the planarian intestine. Data from Uhlén et al. (2015) reprinted with permission from AAAS. (F7SD1-B) Human tissue enrichment for all 5561 human RBH homologs of planarian transcripts. Data from Uhlén et al. (2015) reprinted with permission from AAAS. (F7SD1-C) Summary of tissue-specific enrichment for human RBH homologs of planarian transcripts. (F7SD1-D) Global summary of group enriched, tissue enriched, and tissue enhanced transcripts for human RBH homologs of planarian transcripts. (F7SD1-E) Best TBLASTX hits for planarian vs. human transcripts. (F7SD1-F) Best TBLASTX hits for human vs. planarian transcripts (reciprocal BLAST). (F7SD1-G) 5583 planarian transcripts with human RBH homologs. (F7SD1-H) 700 intestine-enriched planarian transcripts with human RBH homologs
Genes (697): SLC11A2, PIGK, LOXL2, BLOC1S4, EXOC1, PGAP1, RIPOR1, ATP6V0D1, RAB32, ACTR2, NIT1, CALCR, PIK3R3, ALG11, ZDHHC5, EXOC6B, REEP6, GSTO1, ALDH7A1, PRKAA2, DTNBP1, AASDHPPT, ABAT, KLF13, TRAPPC2B, MPC1, TLCD4, GGPS1, LGSN, SMAD4, SOS2, PLA2G6, ASAH2, AASS, CNTN3, PLD3, FBP1, CLN8, SLC35F6, TMEM14C, RSPRY1, NELL1, HACL2, HPS5, MAP3K15, MGRN1, TBC1D23, SLC38A12, SNX27, ODC1, TM2D1, LNPK, LPIN3, SBSPON, RAB18, POR, MLST8, ATG9A, NUMB, CCDC22, TBC1D13, TXNDC17, ACSL6, CTSF, ETNPPL, SLC29A2, MFSD1, PPT1, EFR3A, PEX5, TAFAZZIN, MFSD8, DPYD, ABCD4, SESN1, D2HGDH, SPINT3, MOGAT2, HPS4, HTT, TWF1, CARNMT1, SLC2A3, RRAGD, CHMP2B, TP53BP2, ALDH2, VPS35L, SPNS1, PGGT1B, KLK13, HACD2, PLEKHF2, SLC46A3, COMMD2, GLOD4, SLC35C1, STRA6, DHDH, MAPRE1, DDO, CALB2, SLC39A13, RPS29, ITPKB, CYP46A1, MAT2B, EPN2, ARPC1A, ATP6V1C1, ABHD11, SCP2, NBR1, CDA, ARAP2, MRPS18B, BACE1, UBQLN2, PDP2, RAB29, PHKG2, USP20, TSPAN13, ACP2, CHMP6, WDFY2, SLC39A1, KICS2, GM2A, COMMD5, HNF4G, NDUFB2, SCARB2, GBE1, PIP4P1, AKT3, SLC17A5, ATP6V1H, ENPP5, VMP1, PICALM, STAM2, LAMC1, RABEP1, GRAMD1C, GLB1L, GALK2, OSBPL1A, WASF3, TMX1, LIPJ, BNIP1, CYP2J2, HADHA, SLC26A6, ADA, UPP2, LIPK, CBS, COMMD7, WDR45B, ACP5, LIPE, SLC10A2, VAC14, TEX2, MAN1B1, MELTF, ATP6AP2, INPP4A, PPP2R1A, LDAH, LOC400499, CACYBP, ADAM9, MAST2, EPG5, GGACT, NOL4, PGLYRP3, AGPS, CYB5D2, PANK2, ACSBG2, MYO1F, EHD3, MANBA, ACMSD, AHCY, MACROH2A1, AJUBA, SLC13A3, CPT1A, SPG21, UBE2K, OMA1, NUP133, TGFBI, LIPA, ADHFE1, L2HGDH, DNMBP, MTRR, RHOT1, ZFYVE28, SEC24B, FPGS, XPNPEP3, AGMO, SEC23IP, CNTNAP5, PAQR3, ATP6V0B, ZNFX1, DHCR7, ATP6AP1, CAPZA2, TMEM41A, SNF8, MBLAC1, CAB39, CLN3, FH, PPAT, RDX, LIN7C, MFSD12, TLCD2, UPRT, CLN5, GDI2, ACADVL, TMUB1, ARB2A, GAA, ACVR2A, FAR1, PITHD1, CRAT, ZFYVE26, TYMP, SNX9, HAL, GCLM, RHPN2, CYP20A1, NEURL1B, WDR13, PLCXD3, USF2, AMACR, PLCG1, OSBPL6, KY, GALNTL6, PYCR3, FNTA, DHRS7B, OCA2, SRD5A1, LAMTOR2, MYG1, DUSP22, EIF5, TRAPPC9, COMMD10, ATG7, MBOAT2, NPL, PPP6C, ALDH1L2, UROC1, ATXN1, GGT1, GNPTAB, UGCG, PM20D2, CCDC93, RRAGA, NFAT5, CAPZB, SLC15A3, LMAN2, CORO1C, WASHC4, RABGGTA, MTHFD1, C5orf22, CNIH1, MGAT2, COTL1, CSK, WASHC3, SFT2D2, TOLLIP, MTHFS, MTAP, PNP, COMMD4, ARAP3, HSD17B12, EPPIN-WFDC6, PGS1, AMDHD1, LPCAT1, ATRAID, SLC25A11, TMEM68, APMAP, VPS29, SH3KBP1, ARL6IP1, PEX12, TPK1, PEPD, CARMIL1, AP1G1, SPRED1, EXOC8, ALDH8A1, ABHD3, YME1L1, DOCK3, L3HYPDH, VPS25, PLCL2, CYB5A, BPNT1, KLHDC8A, PPP2R2A, MROH1, PLA2G15, TBCEL, RADIL, AAK1, NAPA, ZFAND4, GLI3, CLINT1, ACADL, RAB11B, EPHX4, CHMP1B, CTSB, PLPP4, APBA1, RPTOR, ASPDH, PHYHD1, PCYT1B, KANK1, DGAT1, FUCA2, AGPAT4, SLC31A1, CTSD, PPP1R2, TMEM144, CYP2A6, CSTA, HGSNAT, GSS, TMC7, STARD3, BCAP31, MCOLN3, INPP5F, ABHD12, ALDOC, RALA, NEDD9, TBCK, HACD3, PRXL2B, CAT, B3GALNT1, SVIL, PSENEN, PCYT2, UBE2L3, MARCHF1, APRT, GALC, ATG12, TECR, LRRK2, LIMK1, ATP6V1G1, GET1, HDAC11, PXK, ARHGAP8, ALDH9A1, RABGGTB, OSTF1, ACSS3, CAPN7, GCSH, DNASE2B, TMC4, HGD, ABCC2, GCLC, PKP4, PRCP, CYP3A4, GPAT4, ETFB, PPP1R9A, GRHPR, DSTYK, ARL8B, RNF7, PHKB, SLC37A3, SAT1, RGN, AP3D1, LOXL4, TBCA, DENND11, GMFB, BCO2, STARD7, DIAPH2, AP3B2, SGTA, ARFGEF1, ATP6V1F, SORD, TMEM106B, TMEM259, STAMBP, DNAJC13, MAOB, ACAA2, DOP1A, PLBD2, CS, ETFA, CTNS, SRR, BRK1, GRAP, RUNX2, RAB1A, ADO, OTC, AP3S2, MTTP, TMEM245, SLC49A3, UPB1, WDR1, SLC39A14, ELOVL4, PXMP4, RUFY1, PLB1, CTSC, SEC14L4, PCSK5, LAMB4, M6PR, USP15, STK32B, GGA3, SLC35B2, EIF4EBP1, HIP1, ESYT3, PSME3, TTC7B, RPS6KB1, PARD6B, SLC52A3, TPRG1L, RALGAPA1, SNX2, ATP6V0C, OVOL1, ELMO2, CRYZ, GLT1D1, PEDS1, PPIA, TMEM45B, BLOC1S1, PDCD6IP, NCEH1, TXNRD2, SLC28A3, VPS39, MTOR, CERS1, SNX30, ATP6V1D, LATS1, CTSA, VPS18, SPART, PCSK1, DHCR24, FLOT2, TOM1L2, SDR16C5, CLCN7, SPG11, SOAT1, VAPA, PRUNE1, RAB43, ENTPD1, PGRMC1, WDFY3, MPPED1, SLC2A4RG, CYRIB, PIKFYVE, DOLK, DBI, PIK3C2B, IPPK, DOK3, THOP1, SLC24A4, ACSS1, ALDH3B1, MON1A, ATP6V1E1, IST1, SLC25A20, EFHD2, RNF141, IFI30, SLC66A1, PPP4R1, KCNK10, PGGHG, WASHC5, VPS35, KMO, ABI2, LRMDA, SLC26A11, COX7C, ACY1, SNX13, TDO2, GPR137B, CHP1, WDR44, PISD, CISD1, RIDA, NKX2-2, OPLAH, PLEKHD1, TSPO, HADH, ARCN1, CASP3, OXR1, RIN2, NOP10, ACOX3, STARD10, LCP1, HDLBP, AK3, TPPP2, COX11, DPP7, SCYL1, GNMT, SGPP1, MPDU1, ARHGAP26, SGK3, SERAC1, CIB2, KIAA0930, ABCD1, RALGDS, CHMP1A, GSTM4, BSCL2, GCDH, ABHD4, WDR11, SNX32, COX4I2, IDI1, HSP90AA1, CPTP, NPC2, MAN2B1, NAA60, OAT, RBM47, CLCN5, SLC44A2, DGKB, VPS16, SSH2, GPC1, COQ9, EPPIN, ENOSF1, NUDT16, DHTKD1, HAAO, VPS26C, PFKFB4, CMBL, SNTB2, ATF1, MGLL, PRELID1, ABHD13, CHMP2A, PREP, CYLD, ARHGAP24, SPAG9, SNX22, RAB24, SCCPDH, ACP7, NR1I2, RDH13, NPC1, OSBP2, RAB7A, ASMTL, LAMA2, HSD17B14, APEH, SLC23A2, SLC37A2, SRSF3, MCPH1, NAGS, NUDT17, ADSS2, MARK2, ATP6V1B2, NDE1, SLC12A9, AP1M1, WWP2, AGXT2, SHB, RPS12, ATG3, PGD, MFSD11, AFMID, NIT2, SLC38A7, ATL2, SCARB1, ALDH18A1, EPB41L3, PRSS12, PDCD10, VPS33A, VPS28, CHMP5, FLNB, MICALL2, SULT1C4, FAXC, WASHC2A, HEXA, NPTN, SLC5A9, HSD17B4, ACTB, ATP6V1A, ARPC5L, COMTD1, METTL27, UVRAG, FKBP15, NAGK, FIG4, TMEM41B, COG7, SERINC3, TPTE2, GPX4, CPOX, JKAMP, UBR2, GNPTG, RAC1

Column: elife-52613-fig7-data1.xlsx-F7SD1-A_HPA_results_699_gut-display_name
Genes (694): VPS28, VPS33A, FH, WWP2, PKP4, CYB5A, SLC52A3, LIPE, PICALM, SLC26A11, ALDOC, ACP2, PIK3C2B, ATP6AP2, EXOC1, EPHX4, B3GALNT1, MGAT2, ACSS3, SCARB1, DNASE2B, AGPS, PLCXD3, CHP1, PISD, MTTP, WASHC3, ACOX3, SCCPDH, RAB1A, ZFYVE26, RNF141, AASS, RAB29, TPRG1L, OSBP2, PLEKHF2, ATRAID, AMDHD1, PGD, MAOB, RIN2, NUDT16, SLC29A2, NR1I2, GAA, DGAT1, AGPAT4, BLOC1S4, TMEM259, TMC4, SERAC1, ASMTL, PSME3, SLC38A12, PCSK1, CYP2J2, PREP, COTL1, MLST8, KIAA0930, SOS2, PRXL2B, HADHA, GLOD4, SFT2D2, PPP6C, TPTE2, ATP6V0B, MBOAT2, METTL27, SLC38A7, ARHGAP26, SEC14L4, CYP2A6, TMC7, TDO2, ELOVL4, STARD10, IPPK, DNAJC13, OAT, UPB1, LAMC1, PEX12, CS, LIPK, PIKFYVE, ATP6V1F, ARL8B, GCLM, UBR2, SNX9, SLC5A9, ADO, ATP6V1G1, TSPO, COMTD1, UVRAG, ATF1, ACMSD, HDLBP, WASHC4, CBS, TBCA, MBLAC1, MAT2B, SLC2A4RG, SLC35C1, HACL2, HIP1, SLC17A5, ACP7, EIF5, SHB, OSBPL1A, SAT1, ASPDH, LAMA2, TBCK, PRKAA2, MARK2, ARFGEF1, MFSD8, CLN8, LAMB4, CYB5D2, LIPA, SDR16C5, ALDH18A1, ASAH2, PPAT, BCAP31, DTNBP1, PGLYRP3, OSTF1, ACP5, AASDHPPT, NEURL1B, RAB11B, PDP2, TM2D1, VPS29, HPS5, PNP, ABHD11, ATP6AP1, ABHD4, D2HGDH, GET1, COMMD2, TECR, ATG9A, NFAT5, PSENEN, CTSF, RIPOR1, CYP20A1, MICALL2, NELL1, CAPZA2, HAAO, GNPTG, OMA1, PRCP, PIK3R3, ATP6V0C, SBSPON, RABGGTA, PHKB, KLK13, DHRS7B, CHMP1B, KICS2, CDA, PGS1, ABHD3, ABI2, CALB2, PLEKHD1, EPB41L3, NPL, NAPA, GALNTL6, PGRMC1, YME1L1, SULT1C4, LCP1, M6PR, ELMO2, COMMD7, SPNS1, COX7C, AGXT2, CHMP2B, ABCD4, ACSL6, TBC1D23, WDR45B, ENTPD1, DHCR24, FUCA2, SRSF3, RAC1, GPC1, GM2A, SCYL1, BACE1, CMBL, UBE2L3, SLC23A2, MAPRE1, BNIP1, SLC46A3, CPT1A, GMFB, GPX4, CIB2, TWF1, VPS16, OTC, PLCL2, SLC35B2, NPC1, RPS6KB1, EFR3A, ADSS2, CAB39, CLN3, CYP46A1, VPS35, ATXN1, ARAP2, PAQR3, STK32B, APEH, STRA6, GNPTAB, COMMD10, RDH13, RAB24, CACYBP, WDR44, PLBD2, ATP6V1D, CTSC, PHKG2, DDO, AHCY, MTRR, NBR1, CYRIB, AP1M1, SLC37A3, CNTN3, CASP3, TP53BP2, PXK, VPS39, SLC31A1, SNX30, TXNDC17, DPYD, DHRS11, SEC24B, USF2, WASHC5, DUSP22, NAGK, RNF7, GLT1D1, SLC39A14, EPPIN, PLCG1, VAPA, AAK1, UGCG, LATS1, RABGGTB, LRMDA, SCARB2, SLC44A2, SLC39A1, GGPS1, HSD17B12, CCDC93, FLOT2, RGN, NKX2-2, RAB7A, RADIL, ACAA2, RALGDS, ARPC5L, TRAPPC9, KCNK10, DNMBP, NIT2, PIP4P1, PPIA, CAT, POR, SNX27, PITHD1, TOM1L2, DHDH, TSPAN13, GSTO1, GNMT, MRPS18B, GPR137B, ACADVL, SH3KBP1, WDR1, SLC24A4, PGAP1, LRRK2, PCSK5, RAB32, STAM2, SESN1, SLC2A3, RPS29, COQ9, ARPC1A, PLD3, SLC11A2, DHTKD1, AJUBA, MAP3K15, RAB43, L3HYPDH, L2HGDH, ZFYVE28, DOCK3, ATP6V1B2, GCDH, ATL2, TMEM245, LPCAT1, EXOC8, CAPZB, VPS26C, PPP4R1, SNX32, TBCEL, GCLC, MAN1B1, ABCC2, RHPN2, HSD17B14, ZDHHC5, FKBP15, PANK2, ARB2A, MTHFS, AMACR, ATG3, ORAI1, CLN5, WDFY2, COMMD5, GRAP, ZFAND4, ACVR2A, UBE2K, FPGS, CHMP5, NUDT17, LIPJ, ARHGAP8, GALK2, HEXA, GGACT, PRELID1, RDX, BPNT1, HACD3, MCPH1, TMEM41A, EPG5, CRAT, MTAP, ITPKB, HTT, SNX13, ETFB, SLC35F6, WDFY3, GGT1, ETNPPL, MROH1, SLC66A1, COX4I2, NAA60, DGKB, RUFY1, SGPP1, ETFA, COX11, AP3S2, MFSD1, HDAC11, PRSS12, SPG21, CLCN7, DBI, NEDD9, TMEM68, RALA, NOL4, GDI2, DSTYK, SNX2, CLCN5, SCP2, EPPIN-WFDC6, SGK3, PM20D2, FBP1, ARHGAP24, TMUB1, GLI3, IST1, FAXC, SORD, DOLK, GSS, TXNRD2, APRT, STAMBP, TMEM14C, SOAT1, STARD3, CAPN7, PYCR3, EHD3, IDI1, ADAM9, CRYZ, WASF3, CARNMT1, ALDH9A1, GBE1, CTSB, TOLLIP, PLA2G6, WDR13, PEPD, UROC1, PGGT1B, UBQLN2, PDCD6IP, TPPP2, NAGS, CNIH1, CYLD, HPS4, DENND11, ENOSF1, EPN2, LNPK, GALC, MYG1, PCYT1B, LAMTOR2, UPP2, NOP10, PLPP4, CCDC22, ACTR2, DHCR7, FLNB, CARMIL1, RPS12, RPTOR, MON1A, SSH2, TTC7B, SLC25A20, SLC13A3, JKAMP, VAC14, ABCD1, MANBA, ATG12, HSP90AA1, LIMK1, PHYHD1, PLA2G15, EXOC6B, MAN2B1, CPOX, EIF4EBP1, TYMP, GCSH, SPAG9, ALG11, ATG7, ALDH8A1, HGSNAT, MFSD12, SLC37A2, OCA2, AK3, NPTN, SPG11, FNTA, CISD1, TGFBI, OXR1, SEC23IP, HSD17B4, XPNPEP3, TPK1, MGRN1, MACROH2A1, SLC10A2, MOGAT2, ATP6V0D1, KANK1, GLB1L, SLC12A9, LDAH, SERINC3, RAB18, ENPP5, ABHD12, NDUFB2, BSCL2, ABHD13, SNTB2, COMMD4, KLHDC8A, ATP6V1E1, RBM47, ACTB, CSK, STARD7, GSTM4, SPINT3, CHMP6, HADH, VPS25, USP15, AP1G1, SRR, RSPRY1, ARAP3, TMX1, PFKFB4, CTNS, OPLAH, ALDH3B1, ALDH2, ACSBG2, KY, FAR1, PGGHG, TMEM41B, MGLL, USP20, SVIL, CHMP2A, RABEP1, PPP1R9A, CERS1, RIDA, INPP4A, PEDS1, NUP133, ODC1, SRD5A1, NPC2, LGSN, SLC28A3, ADA, HAL, LOXL2, THOP1, OSBPL6, SNF8, DOK3, INPP5F, GRAMD1C, TMEM45B, CYP3A4, WDR11, TEX2, PDCD10, SPART, SNX22, MAST2, C5orf22, NUMB, BLOC1S1, TMEM144, AP3B2, PPP2R2A, ATP6V1C1, RRAGA, KLF13, PLB1, SLC49A3, RUNX2, BCO2, MPPED1, SLC15A3, AGMO, HACD2, HGD, REEP6, LIN7C, MCOLN3, GGA3, VPS18, SMAD4, PEX5, AKT3, ACSS1, OVOL1, ADHFE1, ALDH7A1, TLCD2, HNF4G, GPAT4, APBA1, BRK1, RHOT1, CNTNAP5, ARL6IP1, APMAP, PCYT2, MPC1, SLC39A13, TLCD4, TBC1D13, CSTA, ATP6V1A, IFI30, ACADL, NCEH1, LPIN3, RRAGD, PPP2R1A, ZNFX1, CHMP1A, PARD6B, CLINT1, FIG4, EFHD2, DPP7, ESYT3, RALGAPA1, COG7, DIAPH2, SPRED1, MYO1F, KMO, CPTP, UPRT, CALCR, CTSA, PIGK, PXMP4, MPDU1, PPT1, CORO1C, DOP1A, GRHPR, LOXL4, LMAN2, PRUNE1, CTSD, NDE1, ATP6V1H, ACY1, MTOR, SGTA, TMEM106B, VMP1, NIT1, SLC26A6, AFMID, MTHFD1, ARCN1, ALDH1L2, VPS35L, ABAT, PPP1R2, MELTF, SLC25A11, AP3D1, MFSD11

Column: elife-52613-fig2-data1.xlsx-F2SD1-A_All_1317_LCM_vs_Phagos-uniprot_id_human
Caption: as well as laser-microdissected intestinal tissue (this study) (Figures 2A, C and E, and **Figure 2—source data 1**)  Comparison of transcripts enriched in laser-captured intestine and sorted intestinal phagocytes.(F2SD1-A) RNA-Seq data (LCM) vs. phagocyte expression (sorted phagocytes) for 1317 intestine-enriched transcripts (LCM) represented in phagocyte expression profile. (F2SD1-B) RNA-Seq data (LCM) vs. phagocyte expression (sorted phagocytes) for 900 transcripts with high phagocyte expression. (F2SD1-C) RNA-Seq data (LCM) vs. phagocyte expression (sorted phagocytes) for 358 transcripts with moderate phagocyte expression. (F2SD1-D) RNA-Seq data (LCM) vs. phagocyte expression (sorted phagocytes) for 59 transcripts with low phagocyte expression. (F2SD1-E) Mapping of dd_Smed_v6 transcripts to Contig/EST sequences from Zayas et al. (2005)
Genes (860): EPPIN, RAB11A, RALGAPA2, CARNMT1, CACYBP, PRKAG3, RUFY1, CBR4, ABCB1, SH3KBP1, AHCY, MTCH1, ATP6V1E1, LIPE, DST, TBCA, DUSP22, ODC1, CHL1, AK3, RGS8, ABHD4, MORN4, ATP5IF1, NEURL1B, SLC25A11, MAP2K6, MYO1E, CPOX, SUSD2, PTPMT1, HEXB, SLC36A1, SNX27, XIAP, PITHD1, ATG3, FABP7, LHX9, MFN2, CYP2U1, COLEC10, RAB5B, PIK3CB, CD163, CPA4, TPCN2, CYP2A6, NDE1, SLC52A3, PI4K2A, NELL1, DDR2, STAMBPL1, TMEM63C, UBC, COMMD5, DDHD2, SLC46A1, DHTKD1, DHDH, D2HGDH, SLC22A6, ACOX3, EML1, ZDHHC24, ARL8B, TPRG1L, COX4I2, EEF2K, ELOVL4, EIF4EBP2, MYG1, EIF5, ACADS, SLC30A1, MAT2B, MARK2, CMBL, HAAO, RMDN2, CYRIB, OTC, PLSCR1, RNF34, ASMTL, MOGAT2, CHDH, RAB14, RNF7, WASHC5, ATP6V1G2, B3GALT5, BPNT1, GRN, DDX3Y, SPTLC2, ABCD1, TIPE2, CHMP2B, PDE4D, UBE2K, ARFGEF2, USP8, TFPI, RRAGA, L2HGDH, RAB5A, EVL, ATG12, SVIL, AASDHPPT, CLSTN1, ARCN1, DHCR7, STRA6, ALG11, PM20D2, GDI2, BMP1, GLMP, PAK4, PLIN5, WWP1, KLHDC8A, LAMC1, LATS1, CYP2B6, SYNGR1, AMACR, PLA2G15, PTPN4, MSN, GNPTAB, CHN2, SLC13A3, UBR2, RPS6KB1, ATP6V0E2, PDCD10, SGTB, PI16, ZDHHC17, DNM3, PSAP, BACE1, TBC1D23, DNM1L, LPCAT1, SLC31A1, ARPP19, PLEKHF2, RAB18, CREB1, EPB41L2, GPAT4, WNK4, NID2, GALK2, PICALM, MFN1, ACSS3, MACROH2A2, CAPZB, RAB1A, MSRA, ZFYVE1, ABHD11, ATRAID, VPS39, STK26, FUCA2, VAMP3, SPNS1, TMEM41A, LDAH, DTNBP1, NCKAP1, COLEC11, PNP, FIG4, BARD1, DYNC1H1, ADD3, CHMP2A, ATP6V1H, EEIG1, HADH, CALB2, HGD, CTSD, TMC5, PGGHG, RPS29, SLC6A19, PLA2G6, CTSV, AP3B2, LIN7B, TIMM23, PCSK1, SLC2A13, SPG21, MAN2B1, MAP3K4, GRAMD1B, PEX3, TEP1, A1CF, C5orf22, PHKG1, YME1L1, TRAF6, PPP6C, VPS28, TRAF3, SLC26A5, SLC17A5, PGRMC2, ZNF547, GYG2, SFTPA1, PLS3, RNASET2, PRSS12, GNMT, VPS16, ATXN7L3, OSTF1, RGR, KANK1, GPX4, RER1, CASP7, MAP3K2, TMEM14C, SEMA4A, UBB, CYP2A13, PPIA, RANBP2, KDSR, PRKAR2B, RGL1, MGLL, PCYT2, GGACT, TBCEL, CLCN7, ABHD12, ADAM9, SNX33, STARD7, COMTD1, SOD1, MTRR, TENM2, NIT1, ARPC3, CHMP1A, CPT1A, PIK3R1, MELTF, MLST8, EPHX3, RAB10, VMP1, ACTB, TSTD1, ARHGAP35, MPC2, USP5, CAPZA2, PIEZO2, STK24, SLC28A3, CD109, SNF8, HADHB, SLC11A2, LIPF, AURKC, ZFYVE21, ACSL5, RNF185, MANBA, KLF13, SLC2A1, PRELID1, NEK4, HELZ2, TFPI2, NOG, BCO2, TTN, EHD1, PCYT1B, SERINC3, AP3S2, GNAI1, PEPD, CBS, CNTN2, TGFBI, SLC32A1, WASHC2A, AGXT2, SLC37A3, SEC14L4, RAB1B, ARAP2, SLC30A3, WASHC4, LAMTOR2, PPP2R1A, CLINT1, PPP2R2D, LOXL2, PIKFYVE, CNTNAP2, AP3D1, UROC1, BEST2, ZBED11, IST1, CTSA, VPS33A, CAPN9, PAK1, PLPP4, PDCD6IP, RAB9B, RBMS1, GSS, EXOC8, LHX1, CLN5, NAA60, PHETA1, MAP4K4, DGAT1, ADA, UBA52, MAPKAPK3, ATG7, TMEM120B, FLNB, CNIH1, PISD, STK25, FBP1, VAPA, MGAT2, SCUBE1, COTL1, RABGGTB, LRSAM1, RAB6A, PRKAR1B, ARAP1, MICALL1, COX11, KY, DNASE2B, ATP6V0D1, HMCN1, HGSNAT, STK4, THOP1, GRTP1, CYB5A, MFSD11, OXR1, SERPINB13, MEX3D, COQ3, SLC38A12, ADSS2, SYVN1, ACMSD, TPK1, ANKRD52, OPCML, COMMD10, ARL6IP1, CNFN, VPS29, HSD17B14, CTSC, KMO, DDO, GLUL, ALOX12B, LIMK1, CARMIL1, CFL1, SGK3, CORO1C, APMAP, CRYZ, NPR2, GLI3, RAP1B, NDUFB2, ALDH7A1, ZFAND5, PTP4A3, ELF3, SNX2, ALDH3B1, DNAJC13, AKT3, ARHGAP24, PDP2, TXNDC17, SBSPON, PGS1, RALA, ARB2A, PTF1A, TSPAN6, GNAL, AASS, GCDH, PRKAA2, MED21, HSD17B4, CPA6, PPP2R2A, HDAC11, SLC46A3, CHMP6, KLK13, ATP1B2, CYP2F1, MAST4, B4GALT2, ARF1, CTSF, ALDH18A1, GGPS1, DUSP6, MTHFS, STXBP2, VPS25, CLIC4, VPS35L, NOTCH4, TYMP, AMDHD1, TPPP3, WDR13, CLN8, SLC25A20, RTN1, INHBE, BCAP31, PHLDB2, SLC8A1, PGAP2, SHOC2, ATP6V1C1, SAT2, SLC24A5, RGN, ATP6V1B2, WASF1, CARHSP1, ZNF346, UBQLN1, CS, RTN4, ACY1, CHMP5, ATP6V0C, GMFB, TBC1D13, GAA, LACTB2, PSME3, RMDN1, MRC1, CALM1, PREP, ADIPOR2, POR, ACTN2, PPT1, ENPEP, VAC14, FKBP15, VPS33B, GBE1, BRK1, RIDA, SLC39A1, HDLBP, RAB6B, SCAMP1, COL6A3, FTMT, FLOT2, SLC5A1, RNF123, DBI, UBE2L3, SNTB1, OSTM1, SDR16C5, ALDH2, CLN3, TPD52, BIRC2, PEX12, CPA2, RAB32, TRAF2, TOM1L2, SLC12A9, SNX32, MPPED1, ATP6V0A1, OAT, GCSH, TMPRSS11D, APLP2, SLC6A5, RAC1, PANK2, PEX13, MPDU1, MAPRE1, AP1M1, CYLD, SOAT1, KCNK1, HACD2, PLBD2, SYP, LIPA, UPB1, ARHGAP25, DDR1, BSCL2, TSNAXIP1, ACSBG2, RAP2C, LMAN2, GLB1, SLC16A4, RDH13, SATL1, PYCR3, PGAP1, CAPN7, PLB1, RNF31, TM2D1, GGA1, USP46, RAC2, FLVCR2, SLC6A1, CHMP1B, ARHGAP44, INPP4B, DAO, ATP6V0B, MRPS18B, AGPS, ABHD13, BLOC1S1, CSTA, HSPA8, FHL3, ME1, MTAP, MON1A, HPS4, IFI30, MBOAT2, PARD6B, ABCG2, ETFA, HPRT1, SFTPA2, NIT2, ADD1, SHB, GLIPR2, EEF1B2, WDFY3, ARPC5L, DOCK1, TMX1, LRMDA, PSENEN, SH3D19, PANK1, A4GNT, ALDH9A1, RAB43, PFKFB1, ABCC2, B3GALNT1, PAQR3, SCCPDH, SMAD4, ALDOC, SLC39A14, USP2, MUC2, CHP1, CYP3A5, RREB1, EIF4E, MAT2A, CDA, MAOB, MTTP, REEP6, SQSTM1, NUMB, MPP2, RBKS, ARHGEF10, BEST3, SLC39A13, APRT, ATP6AP1, ZFP37, VPS26B, SIDT2, SORD, CORO1B, YTHDF2, TSPO, WDR1, SNX30, MFSD12, WDFY2, ASAH2, ATP6V1A, GALNT1, ESYT2, CERS1, TEX2, DLG1, HPGDS, OSBPL2, SLC23A2, MIB1, AGMO, TXNRD3, ADO, CNP, PIGK, HACD3, CTSB, RAB7A, DNM2, CMTM8, CISD2, ACAD10, POLG, SGPP1, CCDC22, RAB11B, PXMP4, PGLYRP3, IDH1, RALGPS1, UGCG, ACTR2, PRKX, MAP3K3, ARPC1A, ATG9A, SESN1, DPP7, EPG5, TOLLIP, ENOSF1, PGLYRP1, ROCK1, NAGK, ENPP4, CAT, HNF4G, RAB4A, SPTBN1, ALDH8A1, NOL4L, EPN1, MPDZ, TRAF4, SYNGR2, APOB, CD180, TMPRSS15, ACADL, MCOLN2, PIP4P2, LIMA1, TBCK, MTHFD1, HMBS, SLC2A4RG, ATP6V1D, CD63, STARD10, METTL27, CSK, ENTPD1, HAL, ZMYM1, SLC8B1, CLCN3, PCDH1, SLC47A1, BNIP1, RBCK1, SCP2, PPM1E, STAM2, ATP6AP2, OCA2, CTSL, APBA1, FTH1, UBE2D3, NOTCH3, EFR3B, LAMP1, ADHFE1, ANK3, SMCR8, DHRS7B, CIB2, LZTR1, TSPAN3, ACP5, TWNK, PRXL2B, SLC29A1, COX7C, PHYHD1, SULT1C4, MROH2B, SLC16A12, CDKL3, COMMD4, MAP2K3, M6PR, TRAF5, GCLM, ABCC1, PRCP, SHANK3, SLC16A9, MAP3K5, ACSL4, SSH1, IPPK, HSD17B12, FNTA, PGD, NKX2-2, NPTN, EIF4G1, TNXB, RAB29, CPTP, PRKG1, WDR41, ABI2, UBA1, ATP6V1F, CELA1, GRHPR, TWF1, SLC26A11, DLG5, NPL, NPC2, VPS26C, GRAP, SNX3, SPRED1, ACAA2, NUCB1, ANK1, WWP2, CYP3A4, ACADVL, OSBP2, PEDS1, ATOX1, GSTM4, ELMO2, WDR45B, CCDC93, GM2A, AFMID, HACL2, RAB4B, EXOC6B, TMUB2, PXK, EFHD1, TMEM106A, SFT2D1, PLCG1, DNAJC5B, AVIL, SLC15A4, SLC37A2, GALNT10, GNPTG, BLOC1S4, PLD3, AGPAT3, PTPRQ, SLC38A7, EPB41L3, ANK2, USP47, GGT1, TUBA1A, SYNJ1, GPC4, USP4, TECR, PPP1R2, NR1I3, ARHGAP8, SLC9A1, SCARB2, DNASE2, COMMD2, SLC16A14, CAB39L, DSTYK, NAPB, AGPAT4, RUNX1, NLGN4X, PLPP1, BAK1, ABAT, GALC, FGFRL1, NRXN3, CYB5D2, MDGA1, VPS18, RIN2, OMA1, PRKACB, LIMS1

Column: elife-52613-fig2-data1.xlsx-F2SD1-B_Phagocytes_900_high-uniprot_id_human
Genes (595): ZFP37, VPS35L, ARL6IP1, VPS18, MFSD11, SLC24A5, CLSTN1, RAB9B, PRKAR2B, NKX2-2, HSD17B12, GCLM, ENPEP, RAP1B, CLN5, ATP6V1G2, ALOX12B, ATP6V0E2, TMPRSS11D, HAL, RAB4B, GALNT10, ATP6V1E1, PLA2G15, COMMD4, CLINT1, NAPB, PRKACB, CLCN7, CYP2A13, SHB, SAT2, CREB1, PANK1, TPD52, DOCK1, CLIC4, OCA2, ABCG2, SLC15A4, CHMP2B, TRAF4, TBC1D13, SLC38A7, ADAM9, BEST3, SYNGR2, ATP6AP1, MAOB, SNX3, ATP6V0D1, ZFYVE1, CTSA, FUCA2, DUSP6, RMDN1, GNAI1, GRN, SATL1, COMMD10, CIB2, NOG, CS, EPHX3, MPC2, DLG5, OXR1, MAP2K3, CMTM8, VAPA, FHL3, APMAP, DUSP22, PIP4P2, VPS28, WASHC5, ARAP1, SSH1, ROCK1, RDH13, PTP4A3, TBCA, SPNS1, CAPZA2, SLC2A13, B3GALNT1, SLC6A5, TM2D1, VPS29, AP3D1, BLOC1S4, GNPTAB, SVIL, MFSD12, TOLLIP, ANK1, LZTR1, L2HGDH, INHBE, PCYT1B, PPP6C, AK3, CLN8, SLC30A1, USP46, MAP3K3, EHD1, EPG5, ATP6V0B, PPP2R2A, TMC5, GALNT1, SFT2D1, ENTPD1, SERPINB13, VAMP3, SPTLC2, DPP7, TIPE2, CHDH, CHMP1B, DDO, LAMP1, SLC9A1, SLC28A3, LIN7B, PGLYRP1, SLC47A1, MPDZ, RAB6B, AGPAT3, WDFY2, CORO1B, NRXN3, HMCN1, MSN, MTRR, BCAP31, ACMSD, SLC37A3, DTNBP1, CTSF, SLC29A1, WDFY3, MLST8, GLIPR2, ATG7, ASMTL, LOXL2, ACADVL, CCDC93, DNM1L, ARPC1A, DBI, ABCC1, PTPRQ, ELMO2, CNFN, GSS, SIDT2, GLB1, SCUBE1, ACTR2, UBE2K, CYP2B6, PEPD, PDCD10, B3GALT5, TWF1, SLC26A11, DNM2, DNM3, MTTP, CAPZB, PRCP, FABP7, NEURL1B, BNIP1, TWNK, MAP2K6, CYB5D2, SGK3, CCDC22, ATP6V0C, PFKFB1, WDR41, ZNF547, AASDHPPT, ATG12, TMX1, TPCN2, EIF4E, SLC25A20, MUC2, ZBED11, COMTD1, ALDH2, BEST2, SLC31A1, ATXN7L3, RAB5B, USP4, NLGN4X, SLC5A1, TMEM63C, STAM2, ARPP19, RAP2C, CPTP, VPS33B, EIF4G1, CHMP2A, SNX32, MTHFS, RER1, DSTYK, A1CF, CD163, SLC2A4RG, CLCN3, UBC, PPP2R2D, PRKAG3, SLC30A3, TRAF2, ELF3, INPP4B, MSRA, METTL27, ACP5, CSK, PLD3, UBB, DHDH, PLS3, ADD3, CHMP6, UPB1, TSNAXIP1, ATG3, PGD, CHL1, PHYHD1, NDE1, RAB29, ATP6V1B2, OSBP2, PEX13, MIB1, MGAT2, SORD, DDR2, ACADS, EXOC8, SCARB2, LAMC1, EPN1, CASP7, PGRMC2, TSTD1, OPCML, RAB32, UBE2L3, BACE1, TMEM41A, CYP2F1, PANK2, ACTB, RAB11B, RBMS1, PIEZO2, TMUB2, OSTF1, FTH1, MBOAT2, SCP2, PDP2, NEK4, M6PR, STK24, MAPRE1, ARHGAP44, ARHGAP8, ACOX3, RTN1, ABCC2, DDR1, VPS26C, CORO1C, ANK3, RAB11A, FLOT2, ARHGAP35, RTN4, CYP3A5, CYRIB, ZMYM1, B4GALT2, PRKX, EVL, MGLL, GNPTG, TOM1L2, SCAMP1, RNF31, SCCPDH, STARD10, MORN4, USP8, RAB43, REEP6, CELA1, ALDH7A1, SGTB, CD109, AKT3, CTSL, GRTP1, PPP2R1A, RAB1A, GDI2, STK25, C5orf22, WNK4, PARD6B, SQSTM1, PLB1, TMEM106A, TRAF3, PDE4D, MAST4, PLA2G6, ATP6V1C1, MACROH2A2, MAN2B1, EPB41L2, TPRG1L, SLC16A14, GMFB, LRMDA, SOAT1, KLF13, SLC46A1, EFR3B, HPRT1, RAB14, NAA60, RALGPS1, NPTN, RAC1, MYO1E, VAC14, SLC46A3, ABI2, ARPC5L, APBA1, HPGDS, MPPED1, BSCL2, CD63, STK26, ARAP2, CERS1, STK4, FLVCR2, HSD17B4, RAB7A, PISD, RAB1B, SUSD2, RIN2, VPS25, GSTM4, SLC37A2, SLC17A5, MCOLN2, COTL1, LPCAT1, HAAO, SYP, ARB2A, ODC1, ABCD1, GGACT, PGGHG, LIPF, RAB10, PCYT2, ZFAND5, SNF8, AHCY, SLC13A3, DYNC1H1, LAMTOR2, CNTN2, MFN2, GLUL, NPC2, RRAGA, DNAJC13, SLC25A11, ABHD4, SLC11A2, TRAF6, TSPAN3, ENPP4, ATP6V0A1, SLC36A1, STAMBPL1, CYP2U1, SERINC3, ARHGAP25, UBQLN1, ETFA, ABHD12, DHCR7, APOB, AP3B2, SLC38A12, GGA1, MPP2, TBCEL, PSAP, VPS26B, PHETA1, SMAD4, ATOX1, CYP2A6, SEMA4A, GGT1, GPX4, RUFY1, RAB5A, RAB4A, KY, PAK4, PSENEN, DNAJC5B, SLC16A12, ZNF346, HACD2, CDKL3, ELOVL4, RBCK1, APRT, BARD1, FTMT, PCDH1, CAB39L, USP47, CSTA, NOTCH4, AP3S2, SLC6A1, SNX33, ALDH8A1, SLC8A1, CHMP1A, PXK, PAK1, PLEKHF2, PEX3, MAPKAPK3, CTSD, MAP3K4, COQ3, HDLBP, MON1A, CTSB, ANK2, COMMD5, CBS, A4GNT, PRELID1, CTSV, VPS39, CFL1, EFHD1, RGS8, SNX30, MOGAT2, RALGAPA2, MTCH1, HGSNAT, ATP1B2, CTSC, ARL8B, ABCB1, ZFYVE21, IST1, PNP, TXNDC17, ATP6V1F, ATG9A, WDR45B, DAO, CBR4, NIT1, ARF1, RNF34, PPT1, ADIPOR2, HEXB, ATP6AP2, PEDS1, ARPC3, COMMD2, SEC14L4, SLC6A19, SLC39A1, PTPMT1, LDAH, DNASE2, TBCK, YTHDF2, RALA, NUCB1, BPNT1, TXNRD3, SLC12A9, SPG21, CNTNAP2, PI4K2A, TRAF5, NCKAP1, LHX1, CHN2, PLPP1, CHMP5, ACAD10, NOTCH3, TTN, CHP1, BAK1, PLBD2, RNASET2, EEIG1, RAC2, KCNK1, PDCD6IP, RNF123, ADA, GPAT4, ADO, PICALM, MANBA, GALC, LIMK1, HSD17B14, TNXB, CPA4, OSTM1, DDX3Y, VPS16, MAP3K5, SH3D19, SNTB1, UBA1, MED21, VMP1, GLMP, VPS33A, OSBPL2, AVIL, RPS6KB1, TSPAN6, PTPN4, PLIN5, SDR16C5, SULT1C4, PGS1, GNAL, POR, FKBP15, TGFBI, BRK1, ASAH2, ATP6V1A, MAT2A, CYB5A, SNX27, ATP6V1D, ATP6V1H, SNX2, ATRAID, RAB6A, BLOC1S1, BIRC2, GCDH, UBR2, AGMO, HNF4G, SLC8B1, CARMIL1, SLC16A9
